Paper: PMC5685714
Source: Rummagene, which extracts columns of genes from supplementary tables. Genes are given as human symbols even where the study used another organism, and not in the table's order.

Column: oncotarget-08-89848-s005.xlsx-TableS4-Unnamed_6
Caption: carried a U2AF1 S34F COSMIC hotspot mutation (variant fraction = 30%, 527 covering reads; **Supplementary Table 4**)
Genes (24): CSF1R, SPOP, CDH1, EGFR, BRCA2, TSC1, U2AF1, BRCA1, ERBB4, NF2, TP53, TET2, GATA3, JAK2, KIT, CHEK2, APC, MED12, PIK3CA, ATM, CDKN2A, CTNNB1, PTEN, KRAS

Column: oncotarget-08-89848-s006.xlsx-TableS5-Unnamed_10
Caption: synchronicity, genome-wide segmented tissue-based copy-number profiles were highly correlated (median r = 0.87 [range: 0.**5**)
Genes (11): ERBB3, TP53, ERBB4, NKX2-1, CTNNB1, SPOP, APC, MED12, BRCA2, PTEN, PIK3CA

Column: oncotarget-08-89848-s002.xlsx-TableS1-Unnamed_19
Caption: normal control cfDNA samples, all of which displayed high sequencing coverage uniformity (> 90%) (**Supplementary Table 1**)
Genes (5): EGFR, TP53, NPM1, FLT3, KRAS
